Gene lists read by software from the paper's tables and supplementary files (Rummagene). Names were converted to human gene symbols, whatever the organism studied; row order is not kept.

Genes (409): C8orf33, PMM2, RPSA, MCM3, CCT7, HADHA, BCCIP, IRF2BP2, ZNHIT2, BMS1, MET, BCLAF1, STK3, CPSF7, RPL31, ERF, SUPT16H, FAF2, ZYX, PRPF19, PSMB5, PKM, SLC3A2, MPHOSPH8, NAP1L1, SRRT, HYOU1, ARID1A, GADD45GIP1, GNL1, EEF1D, RAN, SIRT5, MCMBP, MSH6, COX6C, ZC3H4, PSMD12, KPNA2, CTPS1, NOSIP, COLGALT1, CTNND1, COMMD5, IPO9, PUM1, GGA2, MTPAP, NOP2, AGPS, FILIP1L, ATXN2L, TRUB1, HSPH1, TP53BP1, ANKHD1, PKP4, PRDX6, ACSL5, SURF6, MTA2, CDC42EP4, PSMD3, NUP35, RPL11, GRPEL1, UNG, PABIR2, IMMT, MCM2, LRWD1, RPAP1, EEF1B2, PRP4K, PRPF6, PDCD6IP, IQGAP1, DDX20, CANX, SF3B1, LSR, HNRNPA2B1, ASCC2, NOLC1, PPP2R5E, DAXX, PPP1R13L, CDK1, PRIM1, EGFR, GTF2F1, DDX41, MBD1, YIF1B, MPHOSPH6, TNIK, NAA10, KDM3B, RBM10, LARP4B, THOC1, NOB1, UBE2O, PWP1, ATP5F1A, CDT1, CTNNBL1, RBM33, STK10, LRIF1, PALLD, LRRC47, PPP4R2, MAGEB2, SERPINH1, HADHB, GTPBP1, SNRPA, DLG5, NT5C2, COPB2, CEP55, MAD1L1, DPYSL2, CLPP, TIMELESS, FHOD1, HNRNPK, ATP2B1, STUB1, DCK, TCOF1, RPS26, KPNA6, CBX1, UQCRC1, PDXDC1, EIF3B, CAMSAP2, CAD, EIF4G3, SNRNP40, SLC2A1, PYGO2, RANBP2, FAM120A, ZFYVE19, FOXO3, PDLIM7, TRIM25, VAC14, HNRNPU, MAP7, KPNA1, RPN1, EIF4B, TGFBR1, DGLUCY, TMCO1, DNAJB4, BEND3, NONO, SH3BP1, RTN4, ITPRID2, CDK18, SFPQ, SPAG9, EIF3D, CDC5L, PRIM2, BAG6, RARS1, SPATS2L, PCNP, NOP56, HNRNPM, NCAPH, GORASP2, MTHFD1L, MAP4, DYNC1H1, TBC1D24, NFATC1, ZBTB21, RPS23, PRKAA1, RAC2, EEF1G, SMN1, TERF2IP, PLEC, PAK2, MMACHC, STRN3, ZW10, TAOK3, UBAP2L, RPL19, RPL13, NELFB, EXOSC10, RIOK2, AHNAK, ANLN, SACK1G, RPUSD2, SUPT5H, HMGA1, RB1, HSPB1, GEMIN7, EIF4A1, RPS6, NCAPG, KIFC1, EIF4E, STOML2, STAT1, IARS1, AATF, PUF60, RPS8, NUP133, PTBP1, NAB2, APRT, PSIP1, EIF4H, CCT2, TAF12, MCM6, NAA50, NUP93, SERBP1, GTF2I, VDAC3, IDH3A, ROCK1, SCRIB, FARP2, AKAP12, STX7, BRD2, MFF, NUP98, ZC3H13, CLPTM1, STK4, TFRC, EPN1, ADNP, TUFM, WRAP53, SEC31A, INF2, MRPS28, RDH13, NBEAL2, MAP7D3, GRWD1, PHLDB2, EIF3E, TOMM22, LMNA, PRPSAP2, TRMT10C, TRIM28, NFATC2IP, ARHGDIA, SQSTM1, LMNB1, SNRPF, KLC2, CTTNBP2NL, U2SURP, FASN, KLC1, ARHGEF5, PSAT1, PCK2, MCM5, TRIP6, EIF5B, STT3A, CHD7, GNL3, MRPL19, P3H3, PRDX3, DDX42, CAVIN3, DNM2, DNAAF5, VPS28, EPHA2, RPS14, UTP14A, DDX17, COG6, DDX54, TWF1, GMPS, MRPL14, EIF4G1, SIPA1L1, AKAP11, HK1, RPS15A, SFXN3, SLC38A2, HPS6, ACOT7, SMARCC1, CDC16, UQCRC2, GPI, TMPO, GPS1, MYH9, MRPS18A, KIAA0930, SLK, PCM1, ESF1, NFIC, KRT18, TDRD3, TXLNA, ZNF687, ROCK2, RFC2, SACK1B, POLR1A, SPEN, RACK1, FOXK1, EIF3G, ACSL3, CARMIL1, TPX2, MRTFB, ACIN1, CDK11B, TRA2A, RPS5, NDUFS1, HSPD1, NUP205, TCEA1, CCAR2, KNOP1, RHBDD1, DARS1, MRPS34, DCAF16, MTHFD2, EEF2, RPL34, SIN3A, PAXBP1, CLTC, CDH3, PHF8, CDC25B, ANKRD17, RPS20, MAP1S, IRF2BPL, RPS17, TAOK2, MAP4K4, IRF2BP1, MEPCE, RIF1, YJU2, PSMC2, NQO1, ATXN10, VAPA, DENND5B, LRPPRC, CAPN11, NHSL3, KANK2, EIF3L, MYCBP, PHGDH, PPP2R1A, HIRIP3, TBL3, PHIP, SON, PGM3, PSMF1, TCF20, SRRM2, SAMD1, RPS2, GAPDH, XRN2, RNH1, CHD4, PDIA3, PHF6, PRMT1, LBR, CCDC86, AEBP2
Column: mmc3.xlsx-8_Fig_S5C-D-Gene_names
Caption: Supplemental Table S3

Paper: PMC10196724 (part 4 of 4)
